Paper: PMC13601736
Source: Rummagene, which extracts columns of genes from supplementary tables. Genes are given as human symbols even where the study used another organism, and not in the table's order.

Column: CAM4-15-e72315-s002.docx-1-Gene
Genes (6): NR4A2 C2 MT-ND5 MT-ND1 MT-ND4 MT-ND2
